Gene lists read by software from the paper's tables and supplementary files (Rummagene). Names were converted to human gene symbols, whatever the organism studied; row order is not kept.

Genes (5): ACSS2 EP300 KAT7 KAT8 SUCLG2
Column: ijms-26-05583.nxml-Table_1-Enzyme

Paper: PMC12193082
